Paper: PMC10859605
Source: Rummagene, which extracts columns of genes from supplementary tables. Genes are given as human symbols even where the study used another organism, and not in the table's order.

Column: CAS-115-427-s005.docx-0-Gene
Genes (12): BRD4, CDC42EP1, GAPDH, IER5L, IGF2BP1, LDB1, MYC, MYL9, RBM15B, SCAF1, SYDE1, TSKU

Column: CAS-115-427-s002.docx-0-Table_S3_The_list_of_transcripts_selected_by_m6A-RIP_seq_and_RNA-seq
Genes (53): ADCY9, ARHGDIA, BEGAIN, BRD4, C11orf24, CCN1, CDC20, CDC42EP1, CHERP, COMTD1, CRYBG2, CSPG4, DPP7, DVL1, ERF, FBRS, FOSL1, HAGHL, IER5L, KIF26A, LDB1, LGALS3BP, MKNK2, MRPS12, MTSS2, MYC, MYL9, NDUFS8, NHSL3, NUCB1, ORAI1, PLXNA1, PRKACA, RBM15B, RITA1, RPL13, RPUSD1, SCAF1, SDC1, SETD1A, SLC38A5, SLC6A8, SOX12, SYDE1, TMEM115, TNFRSF12A, TPRN, TSKU, WHRN, WIZ, ZMIZ2, ZNF469, ZNF768
